Paper: PMC10275808
Source: Rummagene, which extracts columns of genes from supplementary tables. Genes are given as human symbols even where the study used another organism, and not in the table's order.

Column: 10689_2022_325_MOESM1_ESM.xlsx-SuppTable1-Nearby_gene
Caption: Supplementary Material 1
Genes (502): RNF114, PARD3, RNF213, DTX2, P2RX1, ADAP1, NUB1, TNFRSF10C, NEK5, NUP93, CD101, AP2M1, WFDC10B, RNF144A, SH3BP4, KLHDC4, CTTNBP2, COL26A1, SLC45A4, ATF1, THOP1, TUBGCP2, SPRR1A, EFNA5, NINJ2, HIVEP2, ABO, SLC67A2, HSPA1L, NMNAT2, WDR70, SBNO1, ANO2, CFAP251, CLCN7, PTPRN2, ARFGEF3, CLASP1, NFIA, RPL26, AXDND1, QTGAL, ZC3H18, INSYN2A, ZNF492, DSE, PLXDC2, TNK2, PIK3R2, DENND2B, ANKRD36, ERICH1, STARD13, TBC1D8, BTNL2, GNA11, CAPN8, SCRIB, HSD17B14, PIEZO1, PITPNM2, IGF2R, MGAT1, KCNN3, TAPBP, SERINC5, TBC1D22A, NSMCE2, MBP, SYNE1, RBFOX3, FASTKD5, KRT15, DUSP22, LDLRAD4, MAPDA, NUP42, OR6P1, ENGASE, CALHM6, KBTBD11, SPINT4, LILRB1, ZNF483, IQCF3, TRPM5, PLET1, C2CD5, CFAP74, RAP1A, LRMDA, IPO13, LCN6, UBXN6, MYT1L, CDH18, LAPTM4B, ING4, TMEM184B, ZMIZ2, HOXB3, BTBD2, IQCK, RFTN1, ZSCAN21, DOCK5, TRIO, SCAMP2, SHLD1, FOXN3, TMEM44, NRAP, TNN, PIP4K2A, EYA2, PPIAL4F, SH2D1B, TMEM40, JAK2, HS3ST3A1, NARF, UBE2J2, PRPF19, HIP1R, PITPNB, MEGF11, GREM1, NUBP2, KLHDC8A, PDCD6, PML, MEGF10, CTDP1, SHROOM3, HDAC4, CFAP410, BMP10, SORBS3, SMG6, SLC37A3, ADGRB1, TRAPPC9, SAXO6, OR2T34, KIF17, PKD1L1, IGLL1, CASR, VPS28, AIRIM, NET1, FRMD4A, RGS7, VTI1A, SYNE2, B4GALT1, FARP1, VAV2, ADARB2, ALDH1L2, PRKCZ, SPON1, DLEU7, TBX10, SH3D19, BABAM2, ATP2B2, ATE1, ATP9B, PMEPA1, RARRES1, TYRO3, OGDH, RGL1, ZNF331, DRGX, LRFN3, SLC15A4, PDCD5, VPS26C, SRGAP1, UVSSA, BLNK, APBB2, FAIM, TK1, AFAP1L1, FAM47E, PRKAG2, TCL1A, LSP1, ZNF707, CLCA2, GUF1, COL4A3, KNCN, DGKZ, FMN2, PRCC, ADGRF5, SDHA, KIAA1671, ANO7, MYO18A, E2F7, TTLL7, COL21A1, INSL6, C12orf42, ZNF84, ZNF718, RNF222, RAB1B, PTP4A3, GPR88, MYT1, SCIN, TRIM54, TMOD2, NCR1, RIMS3, SCMH1, CDK2AP1, DOCK1, NFYA, DYM, IL32, TTC5, CLASRP, BFAR, ZFYVE28, MXRA7, SERTAD3, PIK3C2G, CTNNA2, ZNF611, CRYL1, FES, PDE4D, LCE3C, HYAL1, PTPN20, NFIB, DRD4, ADGRD1, ZNF83, RBPJ, COQ2, C1orf226, MACROH2A1, ISOC2, TONSL, DUSP3, VPS53, CDH1, RALGAPA2, PLA2G1B, KCNMA1, VASH1, SIM2, RBFOX1, AP2A2, PLEKHG3, DCTN6, CNTNAP1, PCNT, MACF1, WDR45B, TOMM20, BCL11B, PROSER2, TBC1D16, SARDH, AQP12B, GRIN2D, COPS7A, DRC1, RNF39, FBXL14, C12orf43, CST9L, RNFT2, DPH7, ERV3-1, PTDSS2, SLC12A8, GHRHR, SLC5A10, SOX30, LMCD1, CACNA1A, FYN, PLEC, HOOK2, ZNF33A, ANKRD36B, CRTC1, C3, LYZL2, MSLN, VIRMA, GRIN2B, PATJ, PSMB8, CELF2, DUS2, TRIM47, ABCA3, MRPL33, NDUFAF2, WDFY4, DDB2, KLHL29, COMTD1, GATAD2A, MED12L, GNAS, DIP2C, OR2T3, SIRPB1, PSMB1, PFKP, GABRR2, BMF, ARHGEF10L, IPO7, MEOX1, GATA4, RAP1GAP2, SORCS2, LOXL3, LBX2, IFNLR1, PPAT, PPP1R13B, ADAMTS13, PRKCH, XXYLT1, PTCRA, CSMD1, ALLC, RPH3AL, RGS14, PMM2, GH2, MYH15, DAZL, ZNF714, UGT1A10, RPS3A, TBX4, DYNC1I2, ZNF28, SERHL2, GPC1, MUC20, TMEM116, AKAP6, POU1F1, EDARADD, ZDHHC7, NF1, KAZN, CLDN10, ELK3, PABPC1L, ARSG, ABCC5, RASA3, TUBB8, LINGO1, ZNF385B, SNTB1, CLMB, UCK2, DAD1, ERAP1, NAPRT, FBH1, SLC16A10, KIRREL3, ST8SIA6, ENTREP2, OSBPL5, TRPV2, DAAM2, DNAJC15, NRG1, CERS3, CERK, CACNA2D4, QRICH2, RIBC2, PRDM9, SLX9, PTPN14, TEAD1, NEK7, KRTCAP3, SPOPL, GPAA1, MICA, TWSG1, APAF1, LRP1, PRDM7, BORCS5, MTSS2, AOAH, CMSS1, S100A2, BOC, POLG, RNF157, COL25A1, TRIM6, TRIM40, CEBPD, SYNE3, HLA-DRB1, USP36, NAP1L5, DENND2D, SEPSECS, GALNT2, MRPS27, MOCS2, EIPR1, BTNL9, ZNF354B, PLA2G2F, PM20D1, BTN1A1, MGMT, DYNC2I1, ATP9A, TANC1, GYPC, TAPT1, KLF11, CR1L, PLCG2, SDK1, OAS3, KRT82, ATG5, CLK2, DNAJC7, KCNA6, LPP, ABLIM3, ATP8A1, IGF1R, PLEKHG1, CLIP1, DEPP1, IQGAP2, AP4M1, HADH, HLA-DRB5, TACC2, PIWIL1, CLIC5, MRPL57, PIEZO2, GSPT1, MORN1, EFHB, ZNF232, CLIC6, ARSB, SREBF1, UTP14C, HEXIM1, STAM2, SMAGP, TIAL1, PLEKHA2, LFNG, COL23A1, IGSF21, ADAM23, SCP2, YAF2, PSTPIP1, TCERG1L, CDH2, BCL11A, DENND1A, SIGLEC12, MCM2, ZNF697, ATAD3B, C1orf210, MB21D2, ANKRD55, CCDC127, DENND6B, ANKRD11, ASTN1, ADAMTS2, GRID2

Column: 10689_2022_Article_325.pdf-3-Unnamed_3
Genes (13): UVSSA, SEPSECS, SH2D1B, PPIAL4F, FRMD4A, PM20D1, TBC1D16, WFDC10B, SPRR1A, S100A2, ZNF84, PIEZO1, SERTAD3
